Paper: PMC11324896
Gene lists read by software from the paper's tables and supplementary files (Rummagene). Names were converted to human gene symbols, whatever the organism studied; row order is not kept.

Column: 41598_2024_69398_MOESM1_ESM.docx-0-Gene
Genes (6): ASXL1, DNMT3A, JAK2, SF3B1, TET2, TP53
